Paper: PMC11823827
Gene lists read by software from the paper's tables and supplementary files (Rummagene). Names were converted to human gene symbols, whatever the organism studied; row order is not kept.

Column: oeaf005_supplementary_data.docx-1-Gene
Genes (79): CD86 CCR2 FPR2 IL6 IRS1 MYH11 ADIPOQ ABCA1 TCF21 TLR6 TLR4 TNF LEP PPARA GSDMD LIPE CD80 PDE3A MMP9 HMGCR ZNF148 NLRP3 NPC1L1 APOA5 ABCG1 VCAM1 NOS1 SIRT1 ANGPTL4 ACTA2 PDE5A APOC3 AQP1 EGR1 ACLY PTEN CETP SCARB1 NOS3 NOTCH1 NCF1 IRAG1 ICAM1 NCF4 IL1B VEGFA PPARG LIPC YY1 KLF4 NCF2 IL10 LPL ANGPTL3 TAGLN MRTFA TET2 INSR SELE SRF ACE APOA1 HMOX1 APOB CMKLR1 NOS2 ECE1 ACE2 KLF2 PADI4 ROCK1 IL18 RHOA ROCK2 EDN1 LDLR PCSK9 TLR2 TRAF6
